Paper: PMC12580880 (part 5 of 20)
Source: Rummagene, which extracts columns of genes from supplementary tables. Genes are given as human symbols even where the study used another organism, and not in the table's order.

Column: CAS-116-3066-s010.xlsx-Breast_up-Breast_M_20
Genes (837): A2M AAK1 AASS ABCG2 ABI3 ABLIM3 ACSL3 ACSL5 ADARB1 ADARB2 ADCY2 ADCY4 ADGRF5 ADGRG1 ADORA2A ADRA2B AFAP1L1 AFF1 AGO4 AGTR1 AHCTF1 AKAP19 AKTIP ALDH3A1 ANGPT4 ANGPTL1 ANKRD29 ANKRD33 ANKRD33B ANKRD35 ANKS1A ANO2 ANTXR2 AP5M1 APOL2 APOL4 APOLD1 APPL2 APTX ARAP3 ARG1 ARHGAP10 ARHGAP17 ARHGAP23 ARHGAP25 ARHGAP26 ARHGAP31 ARHGAP6 ARHGEF1 ARHGEF15 ARHGEF17 ARHGEF7 ARL4D ARL6IP1 ARMC12 ARMC8 ARMCX6 ARMH4 ARRDC2 ARSI ASAP1 ASB14 ASCC1 ATG13 ATOH8 ATOSA ATP10A AZI2 B3GALNT2 BAG5 BAHCC1 BAIAP2 BCAR3 BCL2L1 BCL2L10 BCLAF3 BCR BDNF BHLHE40 BHLHE41 BMAL1 BMP1 BMP2 BMP3 BMP5 BMP6 BNIP3L BTG2 BTNL8 C11orf87 C1QTNF1 C6orf62 C7 C8orf58 CACNG8 CADM2 CALCOCO2 CAMKK1 CARMIL1 CASKIN2 CASP7 CAVIN2 CBX6 CCDC169 CCDC178 CCDC192 CCDC34 CCDC68 CCDC85A CCL14 CCL15 CCL16 CCL23 CCND3 CD34 CD38 CD93 CDA CDADC1 CDC37L1 CDC42BPB CDC42EP3 CDH5 CDKL1 CDS2 CDYL2 CEACAM21 CEP350 CEP68 CERK CERS1 CERS6 CFB CHAC2 CHRD CHST2 CIT CLASP1 CLDN15 CLDN5 CLEC14A CLEC1A CLEC2D CLIC5 CLSTN3 CNR1 CNTNAP3 CNTNAP3B COIL COL25A1 COLEC11 COPZ1 CPEB2 CPM CPNE5 CRACDL CRHBP CRYGN CTDSP1 CTDSP2 CTH CTTNBP2NL CUTC CXXC5 CYP1A2 CYP3A5 CYP4F3 CYSLTR1 CYYR1 DAAM2 DAPK1 DCAF8 DCHS1 DCTN4 DCUN1D1 DDI2 DDX5 DENND3 DENND4B DIPK2B DLL1 DNAAF2 DNAJC13 DNASE1L1 DNASE1L3 DNM3 DOC2B DOCK4 DOCK6 DOCK9 DPH3 DPY19L2 DRAM1 DSG4 DTNBP1 DTWD2 DUSP1 DUSP7 DYSF E2F5 E2F6 EAF2 EBF3 EDNRB EED EEF1AKMT3 EEF2K EFCAB14 EGFL7 EGFLAM EHBP1L1 EIF5 ELAPOR2 ELMO1 ELOVL7 EML1 EMX2 ENG ENOX1 ENPP1 ENPP2 EPB41L4A EPOR ERC1 ERCC2 ERCC6L ERG ERRFI1 ESAM EXOC3L1 EXOC3L2 EXTL3 EZH1 F2RL3 F3 F8 FAM107A FAM124A FAM124B FAM162B FAM168A FAM199X FAM228B FAM76A FBXL20 FBXO31 FBXW4 FGD4 FGD5 FGF1 FGF2 FHL3 FILIP1 FKBP5 FLT4 FLVCR2 FMNL3 FOXO1 FOXO3 FOXRED2 FRMD3 FRYL FURIN FUT4 FZD8 GABRG1 GALNT14 GALNT18 GASK1A GBP4 GCLM GCN1 GDF1 GFOD1 GGNBP2 GIMAP5 GIT1 GJC1 GLIS2 GLUL GNAZ GNG11 GNGT2 GPATCH2 GPHN GPR146 GPR157 GPR17 GPRC5A GPSM1 GRAP GRAPL GRB10 GRK5 GRM7 GSAP H3-3B HAPLN2 HCRTR1 HDIP1 HEG1 HERC1 HES1 HES7 HIF3A HINT3 HIP1 HLA-E HMGB2 HMOX2 HOXB3 HOXB4 HOXB5 HOXB6 HOXB7 HOXD1 HOXD3 HOXD4 HPGD HPR HRC HRCT1 HSD17B13 HSD17B4 HYAL1 HYAL2 ICAM2 ID1 ID2 ID3 IER5L IGF1 IGF2R IGFBP3 IL12A IL16 IL17RA IL18R1 IL18RAP IL1B IL33R IMPA1 INHBB INKA2 INPP4A INPP5E IP6K3 IRAG2 IRAK1BP1 IRAK3 IRF2BP2 ITGA6 ITGA9 ITPRIP JADE1 JAGN1 JAK2 JCAD KALRN KANK3 KCNH4 KCTD12 KCTD17 KDR KIAA0040 KIAA0825 KISS1 KL KLC1 KLF13 KLF15 KLF2 KLF4 KLF6 KLF7 KLF9 KLLN KLRF1 KMT2C KMT5B LACTB LAMB1 LCN10 LCN6 LDHAL6B LFNG LGI4 LHX6 LIFR LIMS2 LIN52 LMCD1 LNX1 LONRF1 LOXHD1 LPIN1 LRRC1 LRRC57 LRRC71 LRRC8A LRRTM2 LYST MAGEH1 MAGI1 MAMLD1 MAN1A1 MANEA MAP1LC3B MAP1LC3C MAP3K3 MAP3K6 MAP3K7CL MAP4K4 MAPK12 MARCKS MATN3 MBD4 MBOAT7 MBTD1 MCEE MCF2L MCM10 MDM2 MECOM MED12 MEOX1 MEOX2 MET MGAT1 MGAT4A MGAT5 MGST2 MINDY3 MKLN1 MMP19 MMRN2 MNT MPP3 MPZL1 MSANTD4 MT-ATP6 MT-ATP8 MT-CO1 MT-CO2 MT-CO3 MT-CYB MT-ND1 MT-ND2 MT-ND3 MT-ND4 MT-ND4L MT-ND5 MT-ND6 MTAP MTCL1 MTERF1 MTSS1 MTUS1 MYO10 MYO18A MYO5C MYO7B MYRIP NAA50 NAB2 NACAD NADK NANOS1 NASP NAV1 NBEAL1 NBPF11 NBPF12 NCOA3 NEDD9 NEK6 NEMP2 NETO1 NEURL1B NEXN NFATC4 NGFR NINJ2 NKTR NLGN2 NLRP1 NMNAT2 NODAL NOS3 NOTCH1 NOVA2 NPTX2 NR0B1 NR5A2 NRG2 NRIP1 NRN1 NRXN2 NTSR2 NUAK1 NUAK2 NUDCD3 NUDT16 NUP62 OAT OR51E1 ORAI2 OSR1 OTUD1 OTUD7A OTUD7B OVCH1 PABPC4L PAPSS2 PAQR7 PARG PARM1 PCDH1 PCDH19 PCDHB15 PCSK1N PCTP PDE2A PDGFB PDK4 PEAR1 PECAM1 PER1 PEX2 PFN2 PHKA1 PIEZO1 PIK3C2B PIK3R3 PITPNC1 PITX3 PKN1 PLCD4 PLCG1 PLCG2 PLCXD3 PLEKHA4 PLEKHM1 PLEKHM2 PLIN2 PLVAP PLXNA2 PML PNPLA8 PODXL POGLUT2 POM121 PPFIBP2 PPM1B PPM1L PPP1R12C PPP1R16B PPP2R2A PRAF2 PRAG1 PRDM12 PREX2 PRKAB1 PRKAG2 PRKCH PRKX PROKR1 PRR29 PRR5L PRRX2 PSG1 PTAFR PTEN PTER PTGER2 PTGES PTPA PTPRB PTPRG PTPRM PTPRN2 RAB3IL1 RAI2 RALGAPA2 RAMP2 RANBP6 RAPGEF1 RAPGEF2 RAPGEF4 RASAL2 RASIP1 RASL11A RBMS2 RBPMS RCL1 RCOR1 RD3 RFLNB RFTN1 RGL3 RHBDF2 RHOB RHOBTB1 RHOU RIPOR1 RIPOR2 RIT1 RMI1 RNF115 RNF144A RNF207 RNF24 ROBO4 ROCK2 ROM1 RPGR RPS6KA2 RRAD RTN4RL2 S1PR1 SACK1D SAMD11 SBK3 SCARF1 SCN11A SCNN1B SEC11C SEC14L1 SEC23B SELENON SEMA3F SENP2 SERTAD3 SESN1 SFXN1 SGK1 SH2B3 SH3BGRL2 SHANK3 SHE SHISA3 SHROOM4 SIGLEC12 SIPA1 SIRPA SLC10A6 SLC12A6 SLC13A5 SLC19A2 SLC25A14 SLC25A18 SLC25A34 SLC35C1 SLC35F1 SLC35F6 SLC38A11 SLC38A2 SLC43A3 SLC48A1 SLC5A10 SLC6A4 SLC7A8 SLCO2A1 SLCO4A1 SMAD6 SMAD7 SMAD9 SMTN SNAI1 SNAP23 SNTG2 SNX24 SORBS3 SOX13 SOX17 SOX7 SPACDR SPARCL1 SPOCK2 SPRY1 SPRY2 SREBF1 SRGN SSB SSUH2 ST6GALNAC1 ST6GALNAC3 STAMBPL1 STARD8 STARD9 STC1 STEAP4 STK10 STK17B STK24 STMN3 STOX1 SULT1B1 SULT1C4 SULT4A1 SYBU SYDE1 SYN3 SYNE1 TACC1 TADA1 TAL1 TAMALIN TANC1 TAOK2 TBCD TBKBP1 TBX2 TCF7L2 TCN2 TCTN3 TEK TEP1 THBS2 TIE1 TIMP1 TIMP3 TJP1 TLDC2 TLNRD1 TM4SF18 TM6SF1 TMC6 TMC7 TMCC3 TMEM121 TMEM132A TMEM140 TMEM182 TMEM192 TMEM204 TMEM238L TMEM39B TMEM44 TMEM72 TMEM88 TMTC1 TNFRSF10A TNFRSF8 TNFSF13 TNRC6B TNS2 TOB2 TOX2 TP53INP2 TPCN2 TPO TRAF2 TRAPPC10 TRAPPC2 TRDMT1 TRIM35 TRIM47 TRPC6 TRPM6 TRPV2 TRUB1 TSC1 TSC22D3 TSEN2 TSLP TSPAN12 TSPAN14 TSPAN7 TTLL6 TTPAL TXNIP TYW2 UBAC2 UBC UBE2Q2 UBE4B UBXN11 UHMK1 ULBP3 ULK2 UNG UPF3A USP13 USP53 VAMP5 VGF VOPP1 VPS13D VSIR VWA3A VWF WASF2 WDR48 WDR81 WDR86 WFS1 WNT11 WNT2B WNT9B WTIP WWC3 XRRA1 ZBED11 ZBTB16 ZBTB46 ZBTB49 ZBTB7A ZBTB8A ZC3H12C ZFAND5 ZFHX3 ZFP82 ZFP92 ZFTA ZFYVE21 ZFYVE26 ZHX3 ZNF16 ZNF180 ZNF211 ZNF23 ZNF275 ZNF280B ZNF346 ZNF416 ZNF45 ZNF518B ZNF547 ZNF549 ZNF557 ZNF697 ZNF717 ZP1 ZSCAN12 ZSCAN2 ZXDA

Column: CAS-116-3066-s010.xlsx-Breast_up-Breast_M_263
Genes (140): ADRA2B AFF1 AGTR1 AHCTF1 AKTIP ANGPTL1 ANKS1A ANTXR2 ARHGAP10 ARHGAP26 ARHGAP6 ARMCX6 ASCC1 AZI2 B3GALNT2 BCL2L10 BCLAF3 BMP2 BNIP3L BTNL8 C7 CALCOCO2 CARMIL1 CAVIN2 CCDC192 CCDC34 CD38 CDADC1 CDC42BPB CDKL1 CEP350 CLASP1 CPM CRACDL DAAM2 DENND3 DNASE1L3 DOCK9 ERC1 ERCC2 F3 FAM107A FGD4 FOXO1 GFOD1 GGNBP2 GRM7 HIP1 HYAL1 HYAL2 IGF1 IGFBP3 IMPA1 IRAK3 ITGA6 ITGA9 JAK2 KIAA0040 KLC1 KLLN LCN10 LCN6 LIFR LMCD1 LRRC57 LRRC8A MAGI1 MAMLD1 MAN1A1 MAP3K6 MBOAT7 MCM10 MDM2 MGAT4A MKLN1 MSANTD4 MTSS1 MYO10 NBEAL1 NCOA3 NEXN NINJ2 NKTR NRIP1 NUP62 PAPSS2 PAQR7 PCDH1 PCSK1N PFN2 PITX3 PLCXD3 PLXNA2 PODXL PPFIBP2 PPM1L PRKCH PRKX PTEN PTPA PTPRG RASAL2 RBPMS RHBDF2 RNF115 RNF207 ROCK2 SGK1 SH3BGRL2 SLC25A34 SLC38A2 SNAP23 SNTG2 ST6GALNAC1 SYN3 TACC1 TCF7L2 TCN2 TIMP3 TM6SF1 TMEM121 TMEM132A TMEM204 TMEM238L TMEM72 TMTC1 TOB2 TPO TRAF2 TRAPPC10 VPS13D WDR81 WNT9B WWC3 XRRA1 ZBTB8A ZC3H12C ZFHX3 ZNF346 ZNF518B

Column: CAS-116-3066-s010.xlsx-Breast_up-Breast_M_264
Genes (78): ABLIM3 ACSL3 AFAP1L1 AKAP19 ALDH3A1 ANKRD33B APTX ATG13 ATOH8 BCAR3 BDNF BHLHE41 CASP7 CERK CNR1 COPZ1 DNAAF2 E2F5 EAF2 EED EEF1AKMT3 EPB41L4A GPATCH2 GPR17 HAPLN2 HERC1 IGF2R IL12A KCNH4 KLF13 KMT2C LIMS2 MAP3K3 MPZL1 MT-ATP6 MT-ATP8 MT-CO1 MT-CO2 MT-CO3 MT-CYB MT-ND1 MT-ND2 MT-ND3 MT-ND4 MT-ND4L MT-ND5 MT-ND6 MYO7B NLRP1 OAT ORAI2 OVCH1 PDE2A PML PPP1R16B PTPRM RBMS2 RPS6KA2 SEC11C SEC14L1 SEC23B SELENON SLC12A6 STARD8 STARD9 TMEM140 TNS2 TPCN2 TSPAN14 TYW2 ULBP3 USP13 VWA3A WFS1 WNT2B ZFP92 ZNF275 ZP1

Column: CAS-116-3066-s010.xlsx-Breast_up-Breast_M_267
Genes (35): ARRDC2 BAIAP2 CCND3 CRYGN CUTC FKBP5 FLVCR2 FZD8 HPR IL1B IP6K3 JADE1 KLF15 LAMB1 MATN3 MPP3 NACAD NR0B1 NUDT16 PRR5L RD3 RIPOR2 SLC19A2 SLC25A18 STAMBPL1 STK17B SULT1B1 SYBU TLDC2 TRIM35 TSC22D3 TSLP TTPAL VGF ZBTB16

Column: CAS-116-3066-s010.xlsx-Breast_up-Breast_M_268
Genes (104): ACSL5 ADARB1 ADCY4 ADGRG1 ANO2 ARAP3 ARHGAP23 ARHGEF1 ARHGEF15 ARHGEF17 ARHGEF7 BMP6 C8orf58 CASKIN2 CCDC169 CHST2 CLDN15 CLEC14A CTDSP1 DCHS1 DENND4B DLL1 DNASE1L1 DOCK6 DUSP1 DYSF EGFL7 EHBP1L1 EPOR ESAM EXOC3L1 FLT4 FMNL3 GIT1 GNAZ GRAP GRK5 HINT3 HOXD3 HOXD4 ICAM2 INPP5E KALRN KANK3 KLF2 KLF4 LOXHD1 MAP4K4 MAPK12 MCEE MCF2L MED12 MGAT1 MYO18A NAV1 NEURL1B NOS3 NOVA2 NRG2 PEX2 PKN1 PLCG1 PLIN2 PLVAP PRAG1 PRR29 PSG1 PTAFR PTGER2 RASIP1 RFLNB RGL3 RIPOR1 SBK3 SEMA3F SH2B3 SHANK3 SIPA1 SIRPA SLC35F6 SLC5A10 SMTN SOX17 STK10 TAL1 TAMALIN TAOK2 TBCD TBKBP1 TBX2 TCTN3 TMC6 TMEM182 TMEM44 TRAPPC2 TRPV2 VSIR WNT11 ZBED11 ZBTB46 ZFTA ZNF280B ZNF697 ZSCAN2

Column: CAS-116-3066-s010.xlsx-Breast_up-Breast_M_269
Genes (45): AAK1 ABI3 ARHGAP25 C11orf87 CADM2 CDH5 CEACAM21 CIT CNTNAP3 CNTNAP3B CRHBP DSG4 ENG ENOX1 EXOC3L2 GBP4 GNGT2 GPR146 HCRTR1 HLA-E INKA2 IRAG2 KDR LRRTM2 NMNAT2 NOTCH1 NR5A2 OR51E1 PABPC4L PDGFB PEAR1 PIK3C2B PROKR1 ROBO4 SCARF1 SCN11A SMAD6 SMAD7 SSUH2 SULT1C4 SYDE1 TMC7 TNFRSF8 VOPP1 VWF

Column: CAS-116-3066-s010.xlsx-Breast_up-Breast_M_272
Genes (131): A2M ADGRF5 ANGPT4 ANKRD29 ARHGAP17 ARHGAP31 ARMH4 ASAP1 BMP5 CCDC178 CCDC68 CCDC85A CCL14 CCL15 CCL16 CD34 CDS2 CEP68 CLIC5 COL25A1 COLEC11 CYSLTR1 CYYR1 DAPK1 DIPK2B DNAJC13 DNM3 DOC2B DOCK4 DPY19L2 DUSP7 EBF3 EFCAB14 ELAPOR2 ELMO1 ELOVL7 EML1 EMX2 ERG F8 FAM124A FAM124B FAM162B FAM228B FGD5 FGF2 FRMD3 FRYL GABRG1 GASK1A GJC1 GNG11 GPR157 HEG1 HOXB3 HOXB4 HOXB5 HOXB6 HOXB7 HOXD1 HRC HSD17B13 ID1 ID3 INPP4A JCAD KCTD12 KISS1 KL KLF7 KLRF1 LGI4 LHX6 LNX1 LRRC71 LYST MBD4 MEOX1 MEOX2 MET MGST2 MMRN2 MYRIP NEMP2 NRN1 NUAK1 OTUD1 PARM1 PCDH19 PIK3R3 PLCG2 PRDM12 PREX2 PTPRB PTPRN2 RAPGEF1 RAPGEF2 RFTN1 RNF144A ROM1 RRAD SHE SHROOM4 SIGLEC12 SLC25A14 SLC35F1 SLC38A11 SLC6A4 SMAD9 SNAI1 SNX24 SORBS3 SPARCL1 SPOCK2 SYNE1 TANC1 TEK TJP1 TM4SF18 TMCC3 TMEM88 TRDMT1 TRPC6 TRPM6 TSPAN12 TSPAN7 UBE2Q2 UBXN11 VAMP5 WTIP ZXDA

Column: CAS-116-3066-s010.xlsx-Breast_up-Breast_M_300
Genes (16): C1R C1RL C3 COL12A1 CYP11A1 EFEMP1 GPC3 ISOC1 PDGFRA PDPN SCN1B SERPING1 SNED1 SVEP1 TNFSF14 WASF1

Column: CAS-116-3066-s010.xlsx-Breast_up-Breast_M_31
Genes (280): AADACL2 ABCA6 ABCA8 ABCA9 ABCB5 ABI3BP ACKR2 ACKR3 ACKR4 ADAMTS16 ADAMTSL4 ADCYAP1R1 ADGRD1 AEBP1 AFF2 AHNAK2 AICDA AKNAD1 ALDH1L2 ALPK2 ALX1 AMER2 AMPH ANGPTL5 ANK2 ANTXR1 ANXA4 ASAP3 ATP8B2 BACE1 BASP1 BGN BIRC7 BST1 C17orf58 C1QTNF7 CAB39L CALHM2 CALHM3 CALN1 CAMK1D CAMK1G CCBE1 CCDC39 CCN5 CD276 CD70 CDHR4 CDK15 CDON CEP126 CFAP300 CFH CHRDL1 CILP CMTM3 CNTNAP1 CNTNAP4 COL6A1 COL6A2 COL6A3 COL8A1 COLEC12 COMP CORO2B CPE CPEB1 CPQ CPXM2 CRIP1 CRTAP CRYM CTHRC1 CTSK CTTNBP2 CXCL14 CYBRD1 CYGB CYP27B1 CYP8B1 DBN1 DCLK1 DDIT4L DDR2 DKK1 DMRT3 DNM1 DPP4 DYNC1I1 DYNC2H1 ECEL1 ECM1 ELN EMILIN1 EMILIN2 EMP3 EPYC EXT2 FAM180B FAP FBLN2 FBLN7 FBN1 FGF14 FGF16 FLNC FLRT2 FMOD FN1 FNDC1 FOXP2 FRAS1 FSTL1 FUCA2 GAB1 GABRB2 GALNT12 GALNT13 GALNT8 GAS7 GDF6 GPNMB GPR137B GPR26 GPSM2 GSDME HAPLN1 HAS2 HEXB HHATL HHIP HIC1 HMCN2 HMGA2 HRH1 HSD17B14 HSPA2 HTR7 HTRA1 HTRA4 IGFBP5 IGFBP7 IGSF10 IL17D IRX6 ITGA11 ITGBL1 KCNE3 KCNG3 KCNH1 KCNIP3 KCNJ12 KCNT2 KERA KIAA0513 LARGE1 LEPR LHFPL6 LIX1L LMX1A LOX LPAR1 LRP1B LRRC2 LRRK2 LTBP2 LUM MAF MAN1C1 MAN2B2 MAP1A MASP1 MCOLN3 MCUB MFAP2 MFAP5 MITF MMP14 MMP2 MMP27 MORC4 MPP4 MYOC NECAB2 NEGR1 NHSL1 NOVA1 NTNG2 OLFML2B OSR2 OTOGL P3H1 P4HA3 PADI3 PAM PCDH15 PCDHGA12 PDCD1LG2 PDGFRB PDZRN4 PHF19 PI16 PIGT PKD1L2 PLBD1 PLEKHA2 PLP2 PMEL PMP22 PNLIPRP3 PODN POGLUT3 PPL PRICKLE1 PRKG2 PRRX1 PRUNE2 PTGIS PTPRD PXDNL QPCT RAB33A RASSF2 RCN3 RCVRN RECK RIPOR3 ROBO2 RTL3 RXFP2 S100A3 S100A4 S100A6 SAMD14 SCARA5 SCG2 SDK1 SEC14L5 SERPINF1 SGCZ SLC1A7 SLC25A48 SLC9A9 SLIT3 SLITRK4 SMPD1 SOBP SP5 SP6 SPSB4 SRY SSC5D ST3GAL4 ST3GAL5 STAC STON2 STXBP6 SUPT20HL1 SYNDIG1 TBX18 TENM1 TGFBI TIMP2 TMEM255A TMOD1 TNFSF4 TNXB TPPP3 TPST1 TRAM2 TUB UST VAT1 VIT VWC2 VWCE XG XPNPEP2 ZDHHC7 ZMYND8

Column: CAS-116-3066-s010.xlsx-Breast_up-Breast_M_381
Genes (48): ABCG1 ACER2 ADAMTS18 ADGRL4 AFAP1 AHDC1 AXIN2 B3GNT5 CA2 CCRL2 CLDN23 CYP7B1 CYTH1 DLC1 ELF4 ETS1 FAM114A2 FAM241A FFAR2 FFAR3 FMO3 FREM2 GMFG GPR42 IGLON5 ITGA1 KLHL5 LRRC32 LRRC8C MAST4 MFAP3 MIDEAS MYLIP NIF3L1 PALM2AKAP2 PHACTR2 PLEKHG1 RBP7 RTN4IP1 RWDD3 SH2D4B SPTLC2 TEDC2 TNFRSF1B TRIM9 TRPC3 YAE1 ZNF354B

Column: CAS-116-3066-s010.xlsx-Breast_up-Breast_M_385
Genes (8): ATP6V1E1 BCL2L13 FGF11 GREB1L SLC31A2 SLC8A2 TNFSF15 UVRAG

Column: CAS-116-3066-s010.xlsx-Breast_up-Breast_M_388
Genes (108): ALKBH4 ANKRD34A ANKRD39 ATP11A AZIN1 BICD2 BLOC1S6 C12orf76 CAB39 CAND1 CCDC9B CDPF1 CDV3 CEBPG CHRAC1 CLCNKB COQ8B CPTP CRK CYP2R1 DDX3X DEGS1 DENND5A DERL1 DMAP1 DR1 EID2B EIF4G2 ENPP4 EPAS1 EPS8 FAM20B FDXR FYTTD1 GID4 GNB1 HAPSTR1 HDGFL2 HIPK3 HOXA9 HSD11B1L IFT54 IL13RA1 IL1R1 IL6ST JAK1 KAT6A KTN1 LATS2 LGALSL LONRF3 MAN2A1 MAP2K1 MAPK1 MINK1 MMS19 MOSMO MRM2 MTMR12 NCKAP1 NOSTRIN NPRL2 OGFOD2 OSBPL7 OSGEP OXSR1 PAK2 PAPOLA PCYOX1L PDCD6IP PDZD8 PIK3C2A PINLYP PLD2 PLEKHH3 POLA2 PPP1CC PRKAR2A PTP4A2 PTPN12 REEP3 RHOA RRN3 SGPP1 SLC35F5 SMAP1 SNAP47 SPCS3 STX12 STX1B SUGP1 TAB1 TAF5L TFAP4 TGFBR1 THEM6 TLR4 TMED5 TSPAN6 UBQLN1 UBR1 USP12 USP15 WNK1 WWC2 XAGE3 XYLT2 ZNF205

Column: CAS-116-3066-s010.xlsx-Breast_up-Breast_M_413
Genes (44): ABCC4 ABCD4 ADAM23 ADGRF3 ANGPT2 AQP1 ATP11C CES3 CHKA CHPT1 CMIP CPLX1 CPNE8 DPYSL2 EHD4 EIF5A2 FAM135A GABRA2 GNB4 GPR142 GPR85 HIVEP1 IL3RA KIAA1586 MCTP1 MRTFB MTFR1L P2RY8 PCDH17 PGM2L1 PKP4 RAB3C RPAIN SEMA6B SLCO3A1 TACR1 THSD7A TLL1 TMED4 TMEM255B TNFRSF10C TNFRSF11B ZNF385D ZNF484

Column: CAS-116-3066-s010.xlsx-Breast_up-Breast_M_416
Genes (68): ACSS1 AK3 ANKRD12 ANKRD13C ARFGEF1 ARPP19 ATP11B ATP6V1C1 C15orf62 CAST CCS CLIP1 COQ10B DDX46 DESI2 DNAAF8 DNAJC17 ELK4 FBXO11 FBXO30 FBXW11 FST GAB2 HIPK1 ITCH KIF5B MED13 MMGT1 MPND OSBPL8 OSGIN2 PAGR1 PIK3CA PMVK RAB22A RAB5A RABGEF1 RANBP9 RASSF8 RB1CC1 RIN1 RMND5A RNF11 RNF217 RWDD1 SAMD8 SCYL2 SESTD1 SETD4 SLC49A3 SLK SNX13 STAM TAX1BP1 TGOLN2 THOC2 TMEM219 UBE2H USF3 USP3 USP38 USP47 USP8 WDR82 WWP1 ZNF451 ZNF654 ZUP1

Column: CAS-116-3066-s010.xlsx-Breast_up-Breast_M_419
Genes (81): ACTR2 ADAM9 AP3B1 ARL13B ARPC5 ATG4A ATL3 BCAP29 C11orf68 CAP1 CAPZA2 CCPG1 CLIC4 CLTC COX19 CPD CYB5R4 DYNLT3 ENOX2 FAM177A1 FEZ2 GAMT GGA2 GNG12 GNS GPATCH3 ICMT ITGAV KANSL2 MRNIP MTERF4 MTMR2 MTMR6 MTPN MYL12A NRAS OSTM1 PAPPA PAQR3 PRKAR1A PRSS21 PRSS23 RAB31 RAB6A RAC1 RAP1A RECQL RNF6 RP2 S1PR3 SCLT1 SEL1L SEPTIN10 SERPINB8 SLC1A1 SLC25A24 SLC2A13 SLC41A2 SNRNP70 SPPL2A SPRTN SRPK2 STYX THRA TMEM43 TMX1 TMX3 TNPO1 UCHL5 UTS2R VAMP7 VPS35 YIPF5 YWHAB ZNF212 ZNF282 ZNF408 ZNF444 ZNF764 ZNF784 ZNF805

Column: CAS-116-3066-s010.xlsx-Breast_up-Breast_M_421
Genes (43): ACTB ACTN4 AIRE BMAL2 COL18A1 COTL1 COX4I2 COXFA4L2 ERFE FAM219A FKBP1A FKBP1C GNAI2 GPER1 IKBIP IL32 ITGB3 LAP3 MGAT2 MICAL2 MSN MYD88 MYH9 NAIF1 PEA15 PITPNM2 PLA1A PLAUR PLEKHG2 PNP POFUT4 RBMS1 RCN1 RELT SERPINE1 SIPA1L2 STAT1 TBCC TPM3 UPP1 VCAN WARS1 WDR1

Column: CAS-116-3066-s010.xlsx-Breast_up-Breast_M_433
Genes (32): ANAPC5 ARHGEF12 ATRIP BCS1L BMPR2 CAMSAP2 COPS7B CRIM1 EFNB2 EMP2 GNAQ HDGFL3 KBTBD2 KLF11 LMBR1 LRRFIP1 MBNL2 MEN1 MRM1 NXPE3 PARS2 PRR3 RELL2 RPA2 RPUSD3 TARBP2 TBC1D24 TCHP YAP1 ZACN ZMYND11 ZNF850

Column: CAS-116-3066-s010.xlsx-Breast_up-Breast_M_451
Genes (13): CCDC93 GOLGA6L4 GPATCH8 KDM5A PHC3 PLXDC2 RBM33 SP1 UBXN7 WDR37 ZNF197 ZNF304 ZNF621

Column: CAS-116-3066-s010.xlsx-Breast_up-Breast_M_47
Genes (153): ABCC1 ALG1L2 ALKBH4 ANKRD34A ANKRD39 ARK2N ATF6B ATP11A ATP6V1E1 AZIN1 BCL2L13 BICD2 BLOC1S6 C12orf76 CAB39 CAND1 CCDC9B CDPF1 CDV3 CEBPG CHRAC1 CLCNKB COQ8B CPTP CREB5 CRK CRTC3 CYP2R1 DCDC2B DCP1A DDX3X DEGS1 DENND5A DERL1 DMAP1 DR1 EID2B EIF4G2 ENPP4 EPAS1 EPS8 FAM20B FASTKD3 FDXR FGF11 FYTTD1 GID4 GNB1 GREB1L GTF2A1L HAPSTR1 HDGFL2 HIPK3 HOXA9 HS3ST3A1 HSD11B1L IFT54 IL13RA1 IL1R1 IL6ST INTS6 JAK1 KAT6A KCTD10 KLHL8 KTN1 LATS2 LGALSL LIN7C LONRF3 MAFK MAN2A1 MAP2K1 MAP3K5 MAPK1 MEF2A MEF2D MINK1 MLXIP MMS19 MOSMO MPRIP MRM2 MTMR12 NCKAP1 NOSTRIN NPRL2 NUDT3 OGFOD2 OSBPL7 OSGEP OXSR1 PAK2 PAPOLA PCYOX1L PDCD6IP PDZD8 PIGC PIK3C2A PINLYP PLD2 PLEKHH3 POLA2 PPP1CC PPP4R2 PRKAR2A PTP4A2 PTPN12 PXDC1 REEP3 RHOA RPS6KB1 RRN3 SAMD4A SGPP1 SLC31A2 SLC35F5 SLC8A2 SMAP1 SNAP47 SPCS3 SSH1 STON1 STON1-GTF2A1L STX12 STX1B SUGP1 TAB1 TAF5L TBC1D20 TDG TFAP4 TGFBR1 THEM6 TLR4 TMED5 TNFSF15 TSC22D2 TSPAN6 TUBA1A UBE2W UBQLN1 UBR1 USP12 USP15 UVRAG VEGFA WNK1 WWC2 XAGE3 XYLT2 YY1 ZNF205

Column: CAS-116-3066-s010.xlsx-Breast_up-Breast_M_48
Genes (48): AFG3L2 AGER ARCN1 B3GAT2 BTBD1 C1GALT1 CD164 CD58 CLCN2 CMPK1 CMTM1 CNTROB COP1 CSNK2A1 EMP1 FAM90A1 GDI2 HINFP HUS1 IGF2 KCMF1 KIF2A KPNA4 LRPPRC MAPK9 MOV10 MTDH PAFAH1B2 PCGF2 PCGF6 PGRMC2 PPP3R1 PPP6C RAD23B RIOX2 RRM1 SARM1 SCAMP5 SETD3 SHOC2 STARD5 STRN3 TOMM70 USP25 YWHAZ ZFAND6 ZFR ZHX1

Column: CAS-116-3066-s010.xlsx-Breast_up-Breast_M_49
Genes (129): ADCK2 AFDN AGTPBP1 ALKBH6 ARHGAP29 ATAD2B BSCL2 C19orf73 C2orf92 CANT1 CCDC50 CCNY CD302 CD40 CDC42 CHD9 CLCN5 CLOCK COMMD3 COQ6 DALRD3 DDX6 DENND4C DHCR24 DHRS1 DLG1 DNAL4 DYNC2I1 EIF2AK4 EIF4G3 EPM2A EPS15 FCSK FERMT2 FES FNDC3B FNIP2 FOXJ2 FOXJ3 GEMIN7 GRPEL2 HELZ ICA1 IFNGR1 IFT20 IMMP1L IQCC ITGB1 KCTD20 KIAA0319L KLF3 KMT5C KRIT1 LANCL3 LBR LPGAT1 LRCH1 LTN1 MAGIX MAN1A2 MEAK7 MED1 MIA3 MIEF2 MLKL MMACHC MON2 MRI1 NANOS3 NCOR1 NEMF NFIB NFYC NMRAL1 NSMAF NSRP1 PAG1 PBRM1 PCNX1 PHF20L1 PICALM PIGB PLEKHA1 POMGNT2 PPFIA3 PPIG PPOX PRKD3 PRRG1 PRRT3 PSRC1 RAB3GAP2 RBMS3 RC3H2 REV1 REV3L RGPD8 RHBDL1 RITA1 RNF208 RPL39L SBF2 SCAF11 SECISBP2L SESN2 SIRT3 SPAG9 TAF1 TAOK1 TGFBR2 TGFBR3L TMEM161A TRAF6 TRAPPC11 TRIM46 TTC17 U2SURP UBA2 UBR3 UNC119 UQCC2 VCPIP1 XPR1 YBEY ZNF638 ZNF76 ZNF770 ZNF821 ZP3

Column: CAS-116-3066-s010.xlsx-Breast_up-Breast_M_55
Genes (96): ACSS1 ACTL10 AK3 ANKRD12 ANKRD13C ARFGEF1 ARPP19 ATP11B ATP6V1C1 C15orf62 CASP3 CAST CCS CLIP1 COQ10B DDX46 DESI2 DNAAF8 DNAJB14 DNAJC17 ELK4 FBXO11 FBXO25 FBXO28 FBXO30 FBXW11 FST GAB2 GOLGB1 HIPK1 IKZF2 ITCH KIF5B LYSMD2 LYSMD3 MED13 MIER1 MMGT1 MPND NAA30 OSBPL8 OSGIN2 PAGR1 PCGF5 PDE6D PIK3CA PMVK PPP4R3B PTMS RAB22A RAB2B RAB33B RAB5A RABGEF1 RANBP9 RASSF8 RB1CC1 RIN1 RMND5A RNF11 RNF217 RO60 RPP14 RRM2B RWDD1 RYK SAMD8 SCYL2 SESTD1 SETD4 SLC49A3 SLK SNX13 SREK1IP1 STAM TAX1BP1 TBC1D23 TFDP2 TGOLN2 THOC2 TMEM219 UBE2H UBXN2A USF3 USP3 USP38 USP47 USP8 VAMP4 VCF1 WDR82 WWP1 ZFP41 ZNF451 ZNF654 ZUP1

Column: CAS-116-3066-s010.xlsx-Breast_up-Breast_M_56
Genes (97): ACTR2 ADAM9 AP3B1 API5 ARL13B ARPC5 ATAD1 ATG4A ATL3 ATP6V1A BCAP29 C11orf68 CAP1 CAPZA2 CCPG1 CLIC4 CLTC COX19 CPD CYB5R4 DARS1 DYNLT3 ENOX2 FAM177A1 FEZ2 GAMT GGA2 GNG12 GNS GPATCH3 ICMT IDE ITGAV KANSL2 MBTPS2 MOB4 MRNIP MTERF4 MTMR2 MTMR6 MTPN MYL12A NRAS OSTM1 PAPPA PAQR3 PRKAR1A PRSS21 PRSS23 RAB11A RAB31 RAB6A RAC1 RAP1A RECQL RNF6 RP2 RWDD4 S1PR3 SCLT1 SEL1L SEPTIN10 SERPINB8 SLC1A1 SLC25A24 SLC2A13 SLC41A2 SNRNP70 SNX4 SPPL2A SPRTN SRPK2 STYX TAF1B THRA TMEM43 TMX1 TMX3 TNPO1 TWF1 UBLCP1 UCHL5 UEVLD UTS2R VAMP7 VPS35 VRK2 YIPF5 YWHAB ZMPSTE24 ZNF212 ZNF282 ZNF408 ZNF444 ZNF764 ZNF784 ZNF805

Column: CAS-116-3066-s010.xlsx-Breast_up-Breast_M_564
Genes (25): ADIRF ANXA6 AOC3 ATP2B4 C14orf180 CAMK1 CSPG4 EEPD1 ERV3-1 FGF8 HOXB8 HOXC8 ITGA7 LCA5L MAPK11 NXNL1 PALM2AKAP2 PCDHGC5 PKDCC RBPMS2 RDH5 RNF150 RRAS SYPL2 ZNF117

Column: CAS-116-3066-s010.xlsx-Breast_up-Breast_M_565
Genes (31): ACOT9 ANXA11 ARHGAP1 C1orf216 CORO1C CUX1 CYB5R3 DCTN1 DYNC1H1 EHD2 EXOSC8 GALR1 GNA12 GPC6 HSPG2 KLHL30 LCAT LDLRAD2 MAP4 MCAM NHS PCSK5 RAB6B RBM23 SH3RF3 SLC12A4 STIM1 SYNPO TLN1 ZBTB47 ZNF732

Column: CAS-116-3066-s010.xlsx-Breast_up-Breast_M_57
Genes (61): ABLIM2 ACTB ACTG1 ACTN4 AIRE BMAL2 COL18A1 COTL1 COX4I2 COXFA4L2 DAPK3 DDIT4 EFCAB13 ERFE FAM219A FKBP1A FKBP1C GNA15 GNAI2 GPER1 GSTO1 IKBIP IL32 ITGA5 ITGB3 KYNU LAP3 MAPK7 MGAT2 MICAL2 MSN MYD88 MYH9 NAIF1 P2RY6 PCSK1 PEA15 PITPNM2 PLA1A PLAUR PLEKHG2 PNP POFUT4 RBMS1 RCN1 RELT RNF112 SERPINE1 SH3TC1 SIPA1L2 SLC16A3 SQOR SRF STAT1 TBCC TP53I11 TPM3 UPP1 VCAN WARS1 WDR1

Column: CAS-116-3066-s010.xlsx-Breast_up-Breast_M_601
Genes (22): BTC CDC23 CTSL DLGAP4 EPHB4 FGF18 GK GPR19 LRRN4CL METRNL MSX1 NIPAL3 PANX1 PPP1R13B RCAN3 RNF149 SERPINB2 SGMS2 SOCS1 TTC21A UGDH VASN

Column: CAS-116-3066-s010.xlsx-Breast_up-Breast_M_606
Genes (17): ADGRE5 ANKRA2 ARPC1B CCL18 CENPC CITED2 COLGALT1 DAW1 GLIPR2 MACROD2 PLOD3 RAB13 SERPINH1 SH3BGRL3 SPOCD1 TAX1BP3 TGFB1

Column: CAS-116-3066-s010.xlsx-Breast_up-Breast_M_62
Genes (37): ANAPC5 ARHGEF12 ATRIP BCS1L BMPR2 CAMSAP2 COPS7B CRIM1 EFNB2 EMP2 GALNS GNAQ HDGFL3 HMGB1 HSF2 KBTBD2 KLF11 LMBR1 LRRFIP1 LSM14A MBNL2 MEN1 MRM1 NXPE3 PARS2 PRR3 RELL2 RPA2 RPUSD3 TARBP2 TBC1D24 TCHP YAP1 ZACN ZMYND11 ZNF639 ZNF850

Column: CAS-116-3066-s010.xlsx-Breast_up-Breast_M_652
Genes (13): CCL7 CTSB CTSD CTSZ GLB1 GLMP GRN HEXA NCSTN PI4K2A PLA2G15 PLD3 SIGLEC7

Column: CAS-116-3066-s010.xlsx-Breast_up-Breast_M_653
Genes (106): ADAMDEC1 ADAP2 ADCY7 ALOX5AP AMPD3 AP1B1 APOBR AQP9 ARHGAP30 ARHGAP4 ARRDC5 BCL2A1 C1QC C3AR1 CASS4 CD180 CD33 CD53 CD84 CD86 CLEC12A CLEC12B CLEC1B CLEC7A CLECL1 CNEP1R1 CORO1A CORO7 CTSS DOK2 DOK3 DPEP2 FAM78A FCRL3 FERMT3 FGD2 FKBP15 FPR3 GMIP GPR132 GPRIN3 HAVCR2 HCST HORMAD1 IKZF1 IL10RA IL12RB1 IRF5 ITGAD ITGAM ITGB2 KBTBD8 KCNAB2 KCNJ1 LAPTM5 LCP1 LGALS9 LILRA1 LILRA2 LILRB4 LYZ MAN2B1 MNDA MPP1 MSR1 MYO1F MYO7A MYO9B NCF2 NCKAP1L NFAM1 PARP15 PIK3R5 PLA2G7 PTK2B PTPRE PTPRO RASGRP4 RENBP RIN3 RUBCNL SASH3 SCIMP SIGLEC11 SIGLEC16 SLAMF6 SLC18B1 SLC37A2 TBXAS1 TFEC THEMIS2 TIPE2 TLR8 TMEM150B TNFSF8 TTC7A TXK TYROBP VENTX VMO1 VNN1 VNN2 WAS WDFY4 ZC3H12D ZNF804A

Column: CAS-116-3066-s010.xlsx-Breast_up-Breast_M_655
Genes (49): ARHGAP45 BIN2 BTK CALHM6 CD14 CD163L1 CD28 CD37 CLEC4A CYTH4 DOCK2 EVI2A EVI2B FMNL1 FYB1 HTATIP2 IL18 INPP5D KCNQ1 KIAA0930 KLHL6 KMO LINGO3 LPXN LST1 NCF4 NME8 OSBPL3 PARVG PIK3CG PIK3R6 PLCB2 PRKCB PRSS36 PSTPIP1 RNASE6 RNF166 SELPLG SLAMF8 SLC39A12 SLC7A7 SNX20 STK4 TASL TLR1 TLR6 TMC8 TRPM2 VAV1

Column: CAS-116-3066-s010.xlsx-Breast_up-Breast_M_662
Genes (19): ATP6V0D2 CD300LB CD300LF CD52 CHIT1 COL22A1 DCSTAMP DNASE2B DOCK3 IL1RN ITGAX JAKMIP2 MATK MMP8 MMP9 SLAMF9 SPP1 ST18 TM4SF19

Column: CAS-116-3066-s010.xlsx-Breast_up-Breast_M_70
Genes (32): ATXN7 BACH1 CDK14 CHST11 CHST15 CLDN14 CLN8 CTNNAL1 CXCL8 CYRIA DMP1 EGLN3 ERO1A EXT1 FBXW7 GNA13 HYCC1 IPMK KCNE4 MRPS9 PTBP3 RAPGEF5 REL TNFAIP3 TNFRSF10B TSHZ1 WDFY1 YES1 ZBTB20 ZNF267 ZNF460 ZSWIM6

Column: CAS-116-3066-s010.xlsx-Breast_up-Breast_M_869
Genes (84): ADRA2B AFF1 AGTR1 AKTIP ANGPTL1 ANKS1A ARHGAP10 ARHGAP26 ARHGAP6 ASCC1 BCLAF3 BMP2 BTNL8 C7 CALCOCO2 CAVIN2 CCDC192 CD38 CDADC1 CLASP1 CPM CRACDL DAAM2 DENND3 DOCK9 ERCC2 F3 FAM107A FOXO1 GFOD1 GRM7 HIP1 HYAL1 HYAL2 IGFBP3 IMPA1 IRAK3 ITGA6 ITGA9 JAK2 LCN10 LCN6 LIFR LRRC57 LRRC8A MAP3K6 MBOAT7 MCM10 MDM2 MGAT4A MSANTD4 MTSS1 NEXN NINJ2 NKTR NUP62 PCDH1 PCSK1N PLCXD3 PRKCH PRKX PTEN PTPA PTPRG RNF115 SGK1 SH3BGRL2 SLC38A2 SNAP23 SYN3 TACC1 TCN2 TIMP3 TM6SF1 TMEM121 TMEM132A TMEM204 TMEM238L TMEM72 TMTC1 TPO TRAF2 ZBTB8A ZFHX3

Column: CAS-116-3066-s010.xlsx-Breast_up-Breast_M_875
Genes (16): ATG13 ATOH8 BDNF BHLHE41 CNR1 GPATCH2 GPR17 HAPLN2 IL12A KCNH4 KLF13 LIMS2 MYO7B RPS6KA2 TNS2 TPCN2

Column: CAS-116-3066-s010.xlsx-Breast_up-Breast_M_892
Genes (58): A2M ANGPT4 ARHGAP17 ASAP1 CCDC68 CCDC85A CCL14 CCL15 CCL16 DIPK2B DNAJC13 DOC2B DOCK4 EFCAB14 ELAPOR2 ELMO1 ELOVL7 ERG FAM124A FAM124B FAM162B FGF2 FRYL GPR157 HRC JCAD KCTD12 KL LGI4 LHX6 LNX1 LYST MMRN2 MYRIP NUAK1 PARM1 PCDH19 PLCG2 PREX2 PTPRB RFTN1 ROM1 RRAD SLC35F1 SLC6A4 SORBS3 SPARCL1 SPOCK2 TANC1 TEK TJP1 TMEM88 TRDMT1 TRPM6 TSPAN7 UBE2Q2 VAMP5 WTIP

Column: CAS-116-3066-s010.xlsx-Breast_up-Breast_M_9
Genes (457): ACP5 ADA2 ADAM8 ADAMDEC1 ADAMTS10 ADAP2 ADCY7 ADGRE3 ADORA3 AHSP AIF1 AKR1B1 ALAS2 ALDH3B1 ALOX5AP AMPD3 ANGEL1 AOAH AP1B1 AP2A2 APOBEC3A APOBR AQP9 ARHGAP22 ARHGAP30 ARHGAP4 ARHGAP45 ARHGAP9 ARRB2 ARRDC5 ASGR2 ATP6V0D2 BCAT1 BCL2A1 BEST1 BIN2 BRI3 BTK C19orf38 C1QA C1QB C1QC C1orf162 C2 C3AR1 C5AR1 C5orf58 CA1 CALHM6 CASS4 CATSPER1 CCDC141 CCDC200 CCL24 CCL7 CCR1 CD14 CD163 CD163L1 CD180 CD200R1 CD209 CD28 CD300A CD300C CD300LB CD300LF CD33 CD37 CD4 CD52 CD53 CD68 CD72 CD84 CD86 CEACAM3 CEACAM4 CEACAM8 CFP CHIT1 CHST13 CIROZ CLEC10A CLEC12A CLEC12B CLEC1B CLEC4A CLEC4E CLEC4G CLEC7A CLECL1 CMKLR1 CNEP1R1 COL22A1 CORO1A CORO7 CPVL CR1 CREG1 CRYBB1 CSF1R CTSB CTSD CTSS CTSZ CXCL10 CXCL11 CXCL9 CXCR1 CXCR2 CXCR4 CXCR6 CYBA CYBB CYTH4 CYTIP DCSTAMP DEFA1 DEFA1B DEFA3 DEFA4 DHRS9 DHX32 DNAJC5B DNASE2B DOCK2 DOCK3 DOK2 DOK3 DPEP2 DPEP3 EBI3 EFHD2 EIF5AL1 EMB EVI2A EVI2B F13A1 FAM177B FAM78A FCER1G FCER2 FCGBP FCGR1A FCGR2A FCGR2B FCGR2C FCGR3A FCGR3B FCGRT FCN1 FCRL3 FCRL6 FERMT3 FGD2 FKBP15 FLT3 FMN1 FMNL1 FOLR2 FPR3 FTH1 FTL FUT7 FYB1 GBP5 GFRA2 GLB1 GLIPR1 GLMP GLT1D1 GM2A GMIP GOLGA7B GPR132 GPR183 GPR34 GPR65 GPR84 GPRIN3 GPSM3 GRN GUSB GYPA HAMP HAVCR2 HBA1 HBA2 HBB HBD HBG2 HBM HCK HCLS1 HCST HEMGN HEXA HK3 HMOX1 HORMAD1 HPSE HS3ST2 HSPA6 HSPBAP1 HTATIP2 IFFO1 IFI30 IGSF6 IKZF1 IL10 IL10RA IL12RB1 IL12RB2 IL18 IL1RN IL21R IL2RA IL2RG INPP5D INSM1 INTS12 IRF5 ITGAD ITGAM ITGAX ITGB2 JAKMIP2 KBTBD8 KCNAB2 KCNJ1 KCNJ5 KCNK13 KCNQ1 KIAA0930 KICS2 KLHL6 KMO LACC1 LAMP1 LAPTM5 LCP1 LCP2 LGALS9 LGI2 LGMN LILRA1 LILRA2 LILRA6 LILRB1 LILRB2 LILRB3 LILRB4 LILRB5 LINGO3 LMO1 LOXL3 LPXN LRRC25 LRRC4 LST1 LY86 LYL1 LYVE1 LYZ M1AP MAN2B1 MAP3K13 MARCO MATK MCOLN1 MEFV MFSD1 MGAM MICAL1 MILR1 MMP8 MMP9 MNDA MPEG1 MPO MPP1 MRC1 MS4A3 MS4A4A MS4A4E MS4A6A MS4A6E MSR1 MYO1F MYO1G MYO7A MYO9B NAA35 NAGA NBPF8 NBPF9 NCEH1 NCF1 NCF2 NCF4 NCKAP1L NCSTN NEURL2 NFAM1 NLRC4 NLRP12 NLRP3 NME8 NOD2 NPC2 NPL NRROS NXF3 OLR1 OR10Q1 OS9 OSBPL3 OSCAR OSM OTOA OTULINL P2RY13 PAQR5 PAQR9 PARP15 PARP8 PARVG PDE4DIP PF4 PGBD5 PGLYRP1 PI4K2A PIK3AP1 PIK3CG PIK3R5 PIK3R6 PKD1L3 PLA2G15 PLA2G7 PLB1 PLCB2 PLD3 PLEK PLPP4 PLTP PPBP PRAM1 PRKCB PRSS36 PRTN3 PSAP PSTPIP1 PTCRA PTGS1 PTK2B PTPN22 PTPRC PTPRE PTPRO PYHIN1 RAB39A RAB42 RAP2B RASGRP4 RENBP RGL1 RGS1 RGS18 RGS19 RIN3 RNASE1 RNASE6 RNF166 RUBCNL SAMSN1 SASH3 SCIMP SCIN SCN9A SDS SEL1L3 SELL SELPLG SFXN3 SIGLEC1 SIGLEC11 SIGLEC14 SIGLEC16 SIGLEC7 SIGLEC9 SIRPB1 SIRPB2 SLA SLAMF6 SLAMF8 SLAMF9 SLC15A3 SLC16A10 SLC18B1 SLC22A15 SLC27A3 SLC37A2 SLC39A12 SLC43A2 SLC4A1 SLC7A7 SLCO2B1 SMAP2 SNX20 SOWAHD SP140L SPATA25 SPI1 SPP1 SQSTM1 ST18 STAB1 STK4 TASL TBXAS1 TCHH TFEC THEMIS2 TIMD4 TIPE2 TLR1 TLR6 TLR8 TM4SF19 TMC8 TMEM106A TMEM150B TMEM236 TMEM52B TNFSF8 TPP1 TREM1 TREM2 TREML1 TREML2 TRIM50 TRPM2 TTC7A TTYH3 TXK TYROBP VAV1 VENTX VMO1 VNN1 VNN2 VSIG4 WAS WDFY4 ZC3H12D ZNF804A

Column: CAS-116-3066-s010.xlsx-Breast_up-Breast_M_937
Genes (40): ANLN ARHGAP11A ASPM CCNE1 CDK1 CENPE CENPF CENPI CEP55 CKAP2 CKAP2L CLSPN DEPDC1B DLGAP5 DTL ESCO2 HJURP IQGAP3 KIF14 KIF15 KIF18A KIF18B KIF20A KIF4A KNL1 MELK MKI67 NCAPG NDC80 NEIL3 PIF1 PLK1 PRR11 RRM2 SHCBP1 SPC24 SUSD1 TACC3 TPX2 UBR7

Column: CAS-116-3066-s010.xlsx-Breast_down-Breast_M_1084
Genes (73): AGFG1 AGO3 ANKRD16 BCL7C BORCS8-MEF2B C1orf35 C2orf15 C6orf136 C9orf50 CCNYL1 CFAP65 DGCR6L DGKH DHDH DNAJC9 E2F3 ECPAS FANCG FHIP2A FNIP1 GAPVD1 GOLGA4 GSK3B H4C15 HAUS5 HECTD1 HIPK2 HOXB2 IRF2BP1 ITPRIPL2 LIN7B LRRC3B MACROH2A1 MOSPD3 NUDT2 NUP50 OCRL PRDM4 PTPN11 RABL2A RABL2B RARG RC3H1 RIPK1 RNASEH2A RRAS2 RSPH9 SH3GLB1 SLC25A13 SLC5A2 SMURF1 SNX19 SOCS4 SWI5 TENT4A THRAP3 TLCD4 TOR1AIP2 TPR TRIM44 TRIO TRIP12 TSLIG3C UBE3C UNK USP24 USP9X VPS54 ZBTB45 ZFP91 ZNF385C ZNF563 ZNF843

Column: CAS-116-3066-s010.xlsx-Breast_down-Breast_M_1089
Genes (41): ACSL4 AP3S1 ARL5A ATG12 ATP13A3 BLTP3B C15orf40 C21orf58 C2orf68 CDAN1 CDC27 DENND4A DPF2 EAF1 FBF1 FLT1 GDPGP1 LIMS1 METTL9 MKS1 MORF4L1 MZF1 NCOA7 OSTF1 PDE10A PLPP1 PPP3CC RAP1B SLC2A11 SPRED1 SRPX STOM TEX22 UNKL VAMP1 YAF2 ZNF254 ZNF311 ZNF334 ZNF425 ZNF517

Column: CAS-116-3066-s010.xlsx-Breast_down-Breast_M_1118
Genes (19): AMELY BFSP2 CEACAM16 CECR2 CST9 DIO1 EOLA1 ESR1 GHRH GLRB HOXB1 LRRC14B MCCD1 OR13J1 PLAAT2 PLAG1 SLC25A48 TPSG1 UCP1

Column: CAS-116-3066-s010.xlsx-Breast_down-Breast_M_1156
Genes (30): ACE2 AFMID AGPS ARHGAP18 AZIN2 CCHCR1 DEPDC7 DVL2 FAR2 FBXO44 FZR1 GGT7 GTF2IRD1 H2AC25 H2BC15 H2BC26 LCN15 ME2 MYRFL NINJ1 PRPF40B PSORS1C1 PSORS1C2 RCSD1 SCGN SFI1 SH3GLB2 SRC TEKTIP1 TMEM163

Column: CAS-116-3066-s010.xlsx-Breast_down-Breast_M_201
Genes (220): AARS2 ABHD16A ABHD8 ACD ADCK5 AGAP3 ANKRD13D ANKRD6 ANKS3 APBA1 APBA3 ARHGEF9 ARL6IP5 ATG16L1 ATXN7L2 BANP BAX BGLAP BRAT1 BRICD5 C19orf25 C2CD2L CAPN10 CATSPERH CCDC154 CCDC61 CCDC82 CD79B CDK10 CDK3 CELF6 CFAP298 CHURC1 CLCN7 CLIC6 CLK2 CNOT3 COG2 COMMD4 CUL9 CXXC1 DAGLB DAXX DEAF1 DEF8 DERA DGKQ DHX34 DMAC2 DNASE1L2 DOC2A DOCK8 DPH7 DQX1 DRC8 DTX2 DVL1 DXO E4F1 ENKD1 ERLEC1 ERMN FAM167B FAM193B FBXO46 FBXO7 FEM1A FGF17 FIZ1 FKBP4 FLRT1 FOXP4 GATD1 GCAT GEMIN4 GGA3 GPHRB GPR35 GSDMD H3C6 HFM1 HTRA2 IMPACT INO80E INTS11 IRF3 IRF7 ITFG1 KCTD13 KIFC2 KLHL17 KRABD2 KRABD3 L3MBTL2 LANCL1 LAT LENG1 LIME1 LRFN3 LRRC14 LTO1 LUC7L LYG1 MAGI2 MAPKBP1 MCRS1 ME3 MEF2B MSANTD1 MTG1 MTRFR MUS81 MUTYH MYO1E MYPOP NADSYN1 NCDN NCK2 NCOA4 NCOA5 NDFIP1 NDOR1 NET1 NEURL4 NOL12 NUCKS1 NUDT16L1 NUP42 PANK4 PAXX PEX6 PIDD1 PILRA PILRB PLA2G4B POLE POLR2H PPIL6 PPP1R37 PPP1R3F PRDM5 PRR14 PSME2 PTOV1 PYGO2 RAB24 RABGGTA RAD50 RAD9A RARS2 REXO4 RGL2 RNASEH2C RNF19A RNF220 RPP25 RSAD1 RUNDC1 SAP25 SCAMP4 SCRIB SEPHS1 SGSM3 SHFL SIRT7 SLC16A13 SLC26A6 SLC66A1 SLC6A6 SLC75A1 SLFNL1 SNX29 SPATA33 SPOUT1 SPRN SPSB2 STK11IP STS STX1A SULT1A4 SYMPK TAF6 TATDN3 TBCEL TCF7L1 TEPSIN THAP11 TIGD5 TOP3B TOR2A TPRA1 TRMT44 TSC22D4 TSEN54 TUBGCP6 UBE2Q1 UNC13D USP21 VMA12 WASHC5 WDR24 WDR59 WDR6 WDR83 WRAP73 YIPF1 ZDHHC6 ZFTRAF1 ZGLP1 ZNF142 ZNF202 ZNF485 ZNF526 ZNF646 ZNF692 ZNF768 ZNF79 ZNF814 ZSWIM1 ZSWIM8
